Paper: PMC5466089
Source: Rummagene, which extracts columns of genes from supplementary tables. Genes are given as human symbols even where the study used another organism, and not in the table's order.

Column: sfx008.nxml--Diseased_controls_versus_cases
Caption: In total, **1**  Statistically significant results from meta-analyses based on genotype countsGeneCCL2CCR5IL6IL8EPOIL1BIL10GHRLMMP9IL1AHealthy controls versus casesIL1RNTGFB1Healthy controls versus diseased controls versus cases
Genes (12): MMP9, IL6, IL1RN, CCL2, CXCL8, CCR5, IL1A, IL1B, TGFB1, EPO, GHRL, IL10
